Paper: PMC6887546
Gene lists read by software from the paper's tables and supplementary files (Rummagene). Names were converted to human gene symbols, whatever the organism studied; row order is not kept.

Column: EMS82471-supplement-Supplementary_table_4.xlsx-Sheet1-Unnamed_1
Caption: was followed by the up-regulation of 115 genes and the down-regulation of 126 genes (**Supplementary Table 4**)
Genes (209): ADM2 ANG ANGPTL4 ANKHD1-EIF4EBP3 ANKRD18B APC ARHGAP28 ARL17A ATG4C BCL2A1 BIRC3 BLTP1 BRWD3 C11orf91 C19orf18 C1orf226 C2CD4B C8orf76 CALD1 CCL2 CCL7 CCNE2 CCNI2 CD83 CDKN2C CEBPD CEP128 CEP152 CFAP44 CHML CMPK2 CMTR2 CNTN1 CNTRL COL1A1 COL27A1 CRY2 CRYBG3 CSF2 CSF3 CSNK1E CX3CL1 CXCL1 CXCL12 CXCL3 CYB5R4 CYP26B1 CYSRT1 DAPK3 DDX60 DHRS4L2 DLL4 DNAH5 DNAJB14 DNAJB4 DNPH1 DOCK3 E2F8 EGR1 EIF4EBP3 ETNK1 EVI2B FAM117B FAM156A FAR1 FERMT1 FGGY FLRT3 FOXF1 FREM3 FSTL3 FSTL5 GALNT15 GFPT2 GJA5 GMFB GPRASP1 GRAMD1C H2BC21 H2BC5 HLTF HLX HSPA4L ICAM1 ICOSLG IFI27L1 IFT80 IGFBP5 INCA1 INTS6L ISG20 ITSN2 KCNN2 KIF14 KLF6 LACTB2 LRP2BP LRRC40 LTB MAF MANEA MAP1B MED18 MEI1 MIS18BP1 MORN3 MPHOSPH9 MSH2 MSX1 MT1X MYADM MYEOV NELL2 NEU3 NFKB2 NHS NRROS PCGF6 PDE8B PDGFA PDIK1L PET100 PFKFB2 PHF20 PKNOX2 PLAUR PLCL1 POLR2J3 POU2F2 PPM1J PRSS53 PSORS1C1 PTPN7 PYGO1 RAB43 RANBP2 RASAL3 RECQL RELB RESF1 REV3L RFXAP RND1 RNF182 RNF207 RNFT1 RRAD RSPO3 S100A3 SATB2 SDC4 SELE SEMA6A SENP7 SERPINI1 SESN3 SKIC3 SMCHD1 SNX16 SOX4 SPHK1 SPOCD1 STAG2 TBC1D31 TBK1 TEF TFEC TFPT TMEM217 TMEM79 TNFAIP2 TOP6BL TRAF1 TRIM47 TRMT1L TSPAN12 TTK TUT4 UBE2V1 UFSP1 ULBP3 UPP1 UPRT USO1 USP45 USP53 VCAM1 VSIG2 VSIR WNK3 XRN1 ZBED3 ZBTB41 ZDHHC17 ZNF100 ZNF112 ZNF117 ZNF215 ZNF488 ZNF549 ZNF644 ZNF678 ZNF680 ZNF765 ZNF808 ZNF888 ZNF92 ZP3 ZSCAN31

Column: EMS82471-supplement-Supplementary_table_1.docx-0-Gene_symbol
Caption: Beverly, MA, USA. Gene transcripts were quantified with commercial gene expression assays (ThermoFisher Scientific; **Supplementary Table 1a**)
Genes (8): ANGPTL4 CXCL12 GAPDH PDGFA PGK1 SELE SPHK1 VCAM1

Column: EMS82471-supplement-Supplementary_table_3.xlsx-Negatively_correlated_genes-Genes_negatively_correlated_with_SPHK1_in_a_meta-analysis_of_11_different_DLBCL_datasets
Caption: 2236 genes positively correlated and 1658 genes negatively correlated with SPHK1 expression in DLBCL (**Supplementary Table 3**)
Genes (1480): ABCD3 ABHD10 ABHD17B ABHD3 ABI1 ABRAXAS1 ABT1 ACAA2 ACADM ACADSB ACAP2 ACAT2 ACD ACTL6A ACYP1 ACYP2 ADAMTS16 ADAT2 ADK ADPRH ADPRM AFDN AFF3 AGBL3 AGPAT5 AIP AIRIM AK9 AKAP11 ALDH18A1 ALDH5A1 ALDH6A1 ALG10B ALKBH2 ALYREF AMN1 ANKAR ANKRD12 ANKRD16 ANKRD36 ANKRD49 ANP32E AP1S1 AP1S3 AP4S1 APEH APOM APPL1 ARB2A ARGLU1 ARHGAP15 ARHGAP17 ARHGAP19 ARHGAP24 ARHGEF39 ARHGEF9 ARL11 ARL17A ARL6IP6 ARMC10 ARMC12 ARMC6 ARMC7 ASNSD1 ATAD2 ATAD5 ATF1 ATL2 ATM ATOSA ATP11B ATP13A1 ATP2A3 ATP5MJ ATPAF2 ATR ATXN7 ATXN7L3B AZIN1 BACH2 BAG2 BANP BBIP1 BBS10 BBX BCAT2 BCCIP BCDIN3D BCKDHB BCL11A BCL2 BCL2L15 BDH1 BDP1 BEND3 BET1 BICD2 BIRC5 BLK BLNK BMF BMPR1A BOLA3 BORA BPTF BRCA1 BRCA2 BRI3BP BRIX1 BSPRY BTAF1 BTG2 BTLA C15orf40 C17orf75 C18orf54 C1QBP C1orf174 C3orf38 C5orf22 C5orf34 C5orf63 C8orf33 C8orf76 C9orf40 C9orf43 CAAP1 CAND2 CAPN7 CARD11 CARF CARMIL1 CARMIL2 CASD1 CASP2 CASP3 CASP6 CASP8 CASP8AP2 CBFA2T3 CBFB CBL CBX1 CBX4 CBX5 CCDC12 CCDC125 CCDC167 CCDC18 CCDC191 CCDC51 CCDC57 CCDC59 CCDC6 CCDC69 CCDC77 CCDC88A CCDC88C CCDC91 CCHCR1 CCL28 CCM2 CCNA2 CCNB1 CCNE1 CCT2 CCT7 CD180 CD24 CD2AP CD37 CD52 CD5L CD72 CD79A CD79B CDC123 CDC20 CDC25A CDC25C CDC45 CDC6 CDC7 CDCA2 CDCA5 CDCA7 CDCA7L CDCA8 CDHR3 CDK1 CDK5RAP3 CDKL3 CDKN2C CDNF CEACAM21 CEBPZ CENPC CENPE CENPH CENPK CENPL CENPN CENPQ CENPU CEP192 CEP290 CEP43 CEP57 CEP68 CEP76 CEP83 CEP97 CEPT1 CETN3 CFAP298 CFAP44 CFAP68 CFAP73 CFDP1 CHAC2 CHCHD1 CHD1 CHD2 CHD7 CHDH CHMP7 CHURC1 CINP CIP2A CKAP2 CKS1B CKS2 CLCC1 CLEC2D CLEC3B CLINT1 CLPTM1L CLSPN CMAS CMSS1 CMTM8 CNOT1 CNOT10 CNR1 CNR2 CNST CNTRL COA4 COA6 COCH COIL COMMD10 COPS2 COPS9 COQ10A COQ3 COQ5 COX11 COX14 CPTP CRACR2A CRIPT CRNKL1 CRYZ CSPP1 CSTF1 CTNNAL1 CTPS1 CTRL CUTC CWF19L1 CWF19L2 CXCR4 CXXC1 CXXC5 CYB5B CYCS CYP2R1 CYP2U1 DARS2 DBF4 DCAF16 DCAF17 DCK DCTPP1 DDI2 DDIAS DDX11 DDX39A DDX42 DDX5 DDX6 DENND5B DEPDC1 DEPDC1B DERL1 DET1 DGKA DHFR DHX15 DKC1 DLAT DLGAP5 DLX6 DMAC1 DMAC2L DMC1 DMXL1 DNA2 DNAAF2 DNAJC14 DNAJC19 DNAJC24 DNAJC9 DNASE1L3 DNMBP DOCK10 DPY19L3 DPY30 DRC3 DROSHA DSCC1 DSN1 DTD2 DTL DTYMK DUS1L DUS4L DUSP12 DUT DXO DYM DYNLT2 DZIP3 E2F2 E2F5 E2F7 E2F8 EBNA1BP2 ECI1 ECSIT EDEM1 EEF1E1 EFCAB11 EFCAB7 EID2B EIF1B EIF3C EIF3F EIF4E ELF1 ELP4 EMC6 EML5 EML6 ENO3 ENOPH1 ENPP4 EPB41 EPM2A ERCC2 ERCC8 ESCO2 ESF1 ESYT1 ETFRF1 ETS1 EXOG EXOSC2 EXOSC5 EXOSC8 EXOSC9 EZR FA2H FAABTP FAHD2A FAM111B FAM117B FAM13B FAM185A FAM216A FAM220A FAM241B FAM76B FAM81A FAN1 FANCA FANCE FANCF FANCG FANCI FANCL FARSA FASTKD3 FBH1 FBL FBXO15 FBXO42 FBXO43 FBXO46 FBXO5 FBXW11 FBXW7 FCRL1 FCRL2 FCRL5 FCRLA FIGNL1 FIRRM FKBP3 FKRP FN3KRP FOXP1 FOXP3 FRK FRMD1 FRRS1 FSTL4 FUS FUZ GAB1 GADD45GIP1 GALNT7 GAR1 GATAD2B GATC GATM GCFC2 GCSAM GDNF GEMIN4 GEMIN6 GEMIN8 GEN1 GFM2 GFOD2 GIN1 GINS1 GINS3 GINS4 GIT2 GKAP1 GLMN GLP2R GNB5 GNL2 GNL3 GNPDA2 GOLGA8B GOLPH3L GON7 GOT2 GPANK1 GPATCH11 GPD1L GPLD1 GPM6A GPR52 GPX7 GRAP GRAPL GRM5 GRWD1 GSKIP GSTA1 GSTCD GTF2H2 GTF2I GTPBP1 GTPBP3 GUF1 GXYLT1 H1-2 H2AC11 H2AC13 H2AC14 H2AC15 H2AC17 H2AC4 H2BC12L H2BC14 H2BC17 H2BC5 H3C10 H3C2 H4C5 H4C8 HADH HASPIN HAUS1 HAUS5 HAUS6 HBM HELLS HENMT1 HERC2 HIBCH HINT3 HIPK4 HIRIP3 HJURP HLTF HMG20A HMGB2 HMMR HNRNPF HNRNPM HNRNPR HPS4 HSD17B8 HSF2 HSH2D HSP90B1 HSPBAP1 HSPH1 ICAM2 ICAM3 IFNB1 IFNLR1 IFT57 IFT80 IGF2BP3 IKZF1 IL16 ILF2 IMMP1L IMMP2L INO80C INTS12 INTS13 INTS7 INVS IP6K2 IPO5 IPO8 IRAK1BP1 IRS4 ISL2 ITGAE ITGB3BP IVD IWS1 JMJD1C KAT6B KATNAL2 KBTBD8 KCNA3 KCNQ5 KDM1B KHDC1 KHDC4 KIAA0040 KIAA1586 KIAA1958 KICS2 KIF11 KIF14 KIF15 KIF18A KIF20B KIF22 KIF23 KIF2C KIN KIZ KLHL14 KLHL15 KLHL23 KLHL27 KLHL6 KMT5A KNDC1 KNL1 KNSTRN KNTC1 KPNA5 KRCC1 KRIT1 KTI12 KYAT1 L2HGDH L3MBTL1 LARS2 LAX1 LBR LEKR1 LEMD3 LGTN LIAS LIG1 LIN9 LIPT1 LMAN1 LMNB1 LNX2 LRCH3 LRIF1 LRR1 LRRC1 LRRC14 LRRC34 LRRC46 LRRC69 LRWD1 LSG1 LSM5 LSM7 LYN LZIC MACIR MAD2L1 MAGOHB MANEAL MAP3K1 MAP4K5 MAPRE2 MARCHF8 MARCHF9 MARS2 MASTL MBD1 MBD4 MBLAC2 MBNL3 MBTD1 MCAT MCCC1 MCCC2 MCEE MCM10 MCM2 MCM4 MCM5 MCM7 MCM8 MCOLN2 MCTP2 MDM4 ME2 MED13L MED17 MED20 MED25 MED4 MED7 MEN1 METAP1D METTL18 METTL21A METTL6 METTL8 MEX3C MFNG MGA MGME1 MGRN1 MIER3 MIMS1 MIPEP MIS12 MIS18BP1 MIXL1 MLH1 MLLT1 MMACHC MMD MND1 MOAP1 MOB1B MPHOSPH6 MPHOSPH8 MPLKIP MRE11 MRNIP MRPL1 MRPL12 MRPL19 MRPL22 MRPL3 MRPL30 MRPL35 MRPL39 MRPL44 MRPL46 MRPL48 MRPL50 MRPS12 MRPS16 MRPS18C MRPS2 MRPS21 MRPS23 MRPS26 MRPS27 MRPS34 MRPS35 MRS2 MRTO4 MS4A5 MSANTD4 MSH2 MSI2 MSL2 MTA1 MTA3 MTBP MTCL1 MTCP1 MTERF1 MTERF3 MTERF4 MTFP1 MTFR2 MTHFD2L MTMR1 MTMR12 MTPN MTRF1 MTURN MUTYH MXD3 MYBL2 MYC MYCBP MYEF2 MYSM1 MZB1 MZT1 MZT2A NAA16 NAA35 NAA38 NAA40 NAA50 NARS2 NASP NBEA NCAPG NCAPG2 NCBP1 NCOA7 NDC1 NDC80 NDUFA5 NDUFAF2 NDUFAF6 NDUFB4 NDUFB5 NEIL3 NEK1 NEK2 NEK3 NEK4 NEK8 NEMP2 NETO2 NFAT5 NFATC1 NFKBID NFX1 NHEJ1 NHLRC2 NHP2 NIBAN3 NIF3L1 NIP7 NLRC3 NOB1 NOC3L NOL11 NOLC1 NR2C2AP NSD2 NSMCE1 NSUN3 NSUN6 NT5C NT5C2 NT5C3B NTAQ1 NTHL1 NUBPL NUDCD1 NUDT17 NUDT4B NUDT5 NUDT6 NUF2 NUP107 NUP160 NUP188 NUP205 NUP210 NUP35 NUP42 NUP43 NUP54 NUP88 NUSAP1 NXPE3 OBI1 OCIAD2 ODC1 ODF2 OGT OIP5 ORC1 ORC3 ORC4 ORC5 ORC6 OSBPL10 OSGEP OSGEPL1 OTUD6B OXCT1 OXLD1 OXR1 OXSM P2RX5 P2RY10 PAAF1 PABPC1 PABPC1L PAF1 PAGR1 PAICS PAK2 PAN2 PANK3 PARD6A PARP4 PARPBP PAWR PBK PCBD2 PCCB PCDHGA9 PCID2 PCLAF PCMTD2 PCNA PCNX4 PCSK1N PDCD10 PDCD2 PDCD2L PDCD4 PDE7A PDHA2 PDS5A PEG10 PELI1 PEX1 PEX2 PFAS PGGT1B PHF14 PHF3 PHF5A PHIP PHLPP2 PHOSPHO2 PHTF1 PI4K2B PIAS2 PIAS4 PIBF1 PIGH PIGN PIGV PIGW PIH1D1 PIK3CA PIK3R4 PIM2 PIP5K1A PKDREJ PKIG PKLR PKN2 PLAC1 PLCG2 PLCL2 PLEKHA2 PLEKHG1 PLGLB2 PLK4 PM20D2 PMAIP1 PMM2 PMPCA PNOC PNPT1 PNRC2 POLD1 POLE2 POLE4 POLG2 POLH POLI POLQ POLR1C POLR1F POLR2D POLR2I POLR2L POLR3B POLR3G POMK POP5 POT1 POU2AF1 POU2F2 PPA2 PPAT PPCDC PPIH PPIL1 PPIL4 PPM1K PPOX PPP1R2 PPP1R35 PPP1R3E PPP2R5C PPP4R3A PRC1 PRCD PRDM15 PRELID3B PRIM1 PRIM2 PRKCB PRKCE PRKDC PRKRA PRKRIP1 PRMT1 PRMT3 PRMT5 PRMT6 PROCA1 PROM2 PROSER3 PRPF19 PRPF38B PRPF4 PSENEN PSMC3IP PSPH PTBP2 PTBP3 PTCD2 PTGR3 PTPN2 PTRHD1 PUS1 PUS7L PWP2 PXK PXMP2 PYCR3 QDPR QRSL1 QTRT2 R3HCC1L RAB21 RAB30 RAB33B RAB3IP RABGGTB RAD1 RAD18 RAD50 RAD51 RAD51AP1 RAD51B RAD52 RAE1 RALGPS2 RAN RANBP1 RANBP6 RAP1GDS1 RASA2 RASAL1 RASGRF1 RASL10B RAVER2 RBAK RBBP8 RBFA RBL1 RBL2 RBM12B RBM4B RC3H1 RC3H2 RCBTB1 RCC1 RCN2 RCSD1 RDH5 RDM1 REM2 RFC1 RFC3 RFC4 RFC5 RFWD3 RFX3 RFX7 RFXANK RFXAP RIDA RIF1 RINT1 RIPOR2 RITA1 RLIG1 RMI1 RMND5A RNF126 RNF138 RNF2 RNF32 RNF4 RNF41 RNMT ROMO1 RPA1 RPAP3 RPE RPF1 RPIA RPL11 RPL15 RPL22L1 RPL23 RPL35A RPL39L RPL8 RPRD1A RPS6KA5 RPUSD2 RRP15 RSF1 RSKR RSRC1 RSRP1 RTN4IP1 RTTN RUBCN RUBCNL RUNDC1 RUVBL1 RUVBL2 SAAL1 SACK1D SAFB SAMD13 SARS2 SAXO6 SBNO1 SCAI SCGB2A2 SDR39U1 SDR42E1 SEC22A SEC62 SEH1L SELENOP SENP7 SEPHS1 SEPTIN7 SETD6 SFPQ SFXN2 SGO1 SGPP1 SH2D3C SH3GLB2 SHLD1 SHMT1 SHMT2 SHQ1 SIKE1 SIMC1 SINHCAF SIPA1L3 SIRT1 SIRT5 SIT1 SIVA1 SKA1 SKA3 SKIC3 SLA SLC22A9 SLC25A32 SLC25A4 SLC26A2 SLC27A5 SLC2A11 SLC38A1 SLC39A10 SLC40A1 SLC44A2 SLC9A7 SLC9B2 SLF1 SMARCAL1 SMARCC2 SMC2 SMC3 SMC4 SMC6 SMCHD1 SMG1 SMIM8 SNAPC3 SNRNP25 SNRNP40 SNRPB SNRPB2 SNRPD1 SNRPD3 SNRPF SNRPN SNX25 SNX4 SOCS4 SOX12 SP2 SP4 SPAG5 SPAST SPC24 SPC25 SPDL1 SPEN SPICE1 SPIN4 SPOUT1 SREK1IP1 SRFBP1 SRSF10 SRSF2 SS18 SSB SSBP1 SSX2IP ST6GAL1 ST6GALNAC4 STAMBPL1 STAU2 STIL STIM2 STK26 STK33 STK4 STMN1 STPG1 STRBP SUCLG2 SUDS3 SUPT16H SUPT3H SURF6 SUV39H2 SYK SYMPK SYTL1 SYVN1 TAAR5 TADA1 TADA2A TAF1A TAF4 TAF4B TAF5 TAF7 TAF9 TAGAP TAPT1 TARS2 TAS2R14 TAS2R45 TASL TATDN1 TATDN3 TBC1D1 TBC1D31 TBC1D32 TBC1D5 TBC1D7 TBCEL TBL1XR1 TCEA1 TCEANC2 TCHP TCL1A TCP1 TDP1 TENT5C TESPA1 TFAM TFB2M TFDP1 TFDP2 TGDS TGM4 TH THAP5 THAP9 THG1L THOC5 THRAP3 THYN1 TIGD1 TIMCC TIMM21 TIMM44 TIMM8A TIMM9 TKFC TLK1 TLR10 TMA16 TMEM116 TMEM120B TMEM131L TMEM154 TMEM160 TMEM177 TMEM182 TMEM209 TMEM243 TMEM267 TMEM268 TMEM38A TMEM65 TMEM68 TMEM97 TMPO TMTC4 TMX3 TNFAIP8 TNFSF8 TOP1 TOP2A TOP6BL TOPORS TP53BP1 TP53RK TPD52 TPGS2 TPP2 TPRKB TRAPPC13 TRAPPC2L TRAPPC6A TRAPPC8 TRIB3 TRIM23 TRIM37 TRIM59 TRMT1 TRMT10C TRMT13 TRMT44 TROAP TRRAP TRUB1 TRUB2 TSEN2 TSGA13 TSN TSNAX TSR1 TTC32 TTC33 TTC4 TTF2 TTI1 TTLL12 TTN TUBD1 TUBGCP3 TUBGCP5 TUT4 TUT7 TXNL4A TYMS TYW3 U2AF2 UBA2 UBAP2 UBE2G1 UBE2H UBE2I UBE2T UBE2W UBE3D UBL7 UBP1 UCHL5 UCMA UCP2 UGT8 UHRF1 UHRF2 UMPS UNC5CL UNG UPF2 UQCC2 USE1 USP1 USP10 USP21 USP39 USP45 USP6NL UTP14A UTP20 UTP3 UTP4 UTP6 VPS13B VRK1 WARS2 WASHC4 WBP4 WDCP WDHD1 WDR18 WDR3 WDR53 WDR5B WDR6 WDR74 WDR76 WDR88 WDR90 XIAP XKR6 XPA XTBD1 YAF2 YBEY YEATS4 YPEL1 YTHDC2 ZBED4 ZBED8L ZBTB11 ZBTB14 ZBTB18 ZBTB26 ZBTB44 ZC3H11A ZC3H4 ZC3H7A ZCCHC10 ZCCHC18 ZCCHC7 ZDHHC2 ZDHHC21 ZDHHC23 ZFAND1 ZFAND2A ZFAT ZFR ZHX2 ZIK1 ZNF10 ZNF107 ZNF117 ZNF12 ZNF124 ZNF134 ZNF138 ZNF14 ZNF140 ZNF141 ZNF143 ZNF165 ZNF17 ZNF175 ZNF177 ZNF184 ZNF211 ZNF215 ZNF22 ZNF224 ZNF226 ZNF227 ZNF23 ZNF232 ZNF253 ZNF254 ZNF256 ZNF266 ZNF268 ZNF273 ZNF275 ZNF304 ZNF320 ZNF329 ZNF33B ZNF345 ZNF347 ZNF367 ZNF382 ZNF383 ZNF416 ZNF420 ZNF432 ZNF439 ZNF44 ZNF441 ZNF45 ZNF480 ZNF485 ZNF493 ZNF510 ZNF511 ZNF519 ZNF529 ZNF540 ZNF544 ZNF550 ZNF551 ZNF559 ZNF567 ZNF569 ZNF571 ZNF572 ZNF573 ZNF577 ZNF594 ZNF595 ZNF607 ZNF614 ZNF623 ZNF639 ZNF652 ZNF665 ZNF671 ZNF675 ZNF678 ZNF680 ZNF682 ZNF684 ZNF696 ZNF70 ZNF708 ZNF718 ZNF749 ZNF780A ZNF782 ZNF789 ZNF793 ZNF8 ZNF800 ZNF804A ZNF814 ZNF84 ZNF850 ZNF852 ZNF875 ZNF891 ZNF91 ZNF92 ZRANB3 ZSCAN9 ZWILCH ZWINT

Column: EMS82471-supplement-Supplementary_table_3.xlsx-Positively_correlated_genes-Genes_positively_correlated_with_SPHK1_in_a_meta-analysis_of_11_different_DLBCL_datasets
Caption: 2236 genes positively correlated and 1658 genes negatively correlated with SPHK1 expression in DLBCL (**Supplementary Table 3**)
Genes (2135): A2M A4GALT AAK1 AASS ABCA1 ABCC3 ABCD1 ABHD2 ABHD4 ABI3BP ABTB2 ACHE ACKR3 ACO1 ACOT9 ACOX2 ACP2 ACP5 ACSL1 ACSS2 ACSS3 ACTA2 ACTN1 ACTN4 ACVR1 ACVR1B ACVR2A ACVRL1 ADAM12 ADAM15 ADAM23 ADAM9 ADAMDEC1 ADAMTS1 ADAMTS10 ADAMTS12 ADAMTS14 ADAMTS15 ADAMTS2 ADAMTS3 ADAMTS5 ADAMTS9 ADAMTSL1 ADAMTSL4 ADCY6 ADCY9 ADD2 ADGRA2 ADGRA3 ADGRD1 ADGRE2 ADGRF5 ADGRG1 ADGRL1 ADGRL4 ADM ADORA1 ADORA2B ADRA2A ADRA2B AEBP1 AFAP1 AFAP1L2 AGAP1 AGAP3 AGPAT2 AGPAT4 AGRN AGTR1 AGTRAP AHNAK AHNAK2 AKR1C1 AKR1C2 AKR1C3 AKT3 ALAS1 ALDH1A3 ALDH1B1 ALDH1L2 ALDH2 ALDH3B1 ALDH7A1 ALDOA ALOX15B ALOX5 ALPK1 ALPK2 ALPK3 ALPL AMOTL2 AMPD3 ANGPT1 ANGPT2 ANGPTL1 ANGPTL2 ANGPTL4 ANKRD50 ANO1 ANO10 ANO6 ANOS1 ANPEP ANTXR1 ANTXR2 ANXA1 ANXA2 ANXA4 AOX1 APBA2 APCDD1 APLNR APLP2 APOBEC3B APOC1 APOC2 APOE APOL1 APOL2 APOL6 APP AQP9 AR ARC ARFGAP1 ARHGAP10 ARHGAP21 ARHGAP28 ARHGAP32 ARHGAP42 ARHGAP6 ARHGEF10 ARHGEF10L ARHGEF11 ARHGEF17 ARHGEF28 ARHGEF40 ARHGEF5 ARID5A ARL4C ARL8A ARMCX1 ARPIN ARRB1 ARRDC4 ARSB ARSD ARSI ASAH1 ASAP1 ASAP2 ASAP3 ASB13 ASPG ASPH ASPN ASS1 ATF3 ATG9A ATOSB ATOX1 ATP10A ATP2B4 ATP6AP1 ATP6AP2 ATP6V0C ATP6V1A ATP6V1B2 ATP6V1F ATP8B2 ATP9A ATP9B ATXN1 AVPI1 AVPR1B AXL AZIN2 B3GAT3 B3GNT5 B4GALT5 BACE1 BACE2 BAG3 BBOF1 BCAP31 BCAT1 BCL9L BDKRB2 BEAN1 BEND6 BGN BHLHE22 BHLHE40 BHLHE41 BICC1 BLVRA BMAL2 BMP1 BMP2 BMP2K BMP8A BNC2 BOC BOK BRI3 BRSK1 BSCL2 BSND BST1 BTBD3 C11orf96 C14orf132 C1QTNF1 C1QTNF6 C1R C1RL C1S C1orf198 C1orf21 C1orf226 C1orf54 C2 C3 C3AR1 C5AR1 C5orf46 C6orf15 CA12 CACNA2D1 CACNB3 CADPS2 CALCRL CALD1 CALHM2 CALHM5 CALU CAMK2N1 CAMK2N2 CAMKK2 CAMSAP2 CAMTA2 CAPG CAPN2 CAPNS2 CARD9 CAV1 CAV2 CAVIN1 CAVIN3 CBR3 CBS CCBE1 CCDC102B CCDC126 CCDC149 CCDC3 CCDC71L CCDC8 CCDC80 CCDC81 CCDC92 CCL11 CCL20 CCL5 CCL7 CCN1 CCN2 CCN4 CCN5 CCND1 CCPG1 CCR1 CCR5 CCRL2 CCSER2 CD109 CD14 CD151 CD248 CD274 CD276 CD300C CD300LF CD33 CD34 CD4 CD44 CD58 CD59 CD63 CD68 CD81 CD82 CD84 CD9 CD93 CD99 CDA CDC14B CDC42BPA CDC42BPB CDC42EP1 CDC42EP2 CDC42EP4 CDC42EP5 CDC50A CDC50B CDCP1 CDH11 CDH13 CDH2 CDK18 CDKN1A CDON CDR2L CEACAM3 CEBPA CEBPB CEBPD CEMIP CEMIP2 CEP112 CEP15 CEP170B CERCAM CERS6 CES1 CFAP69 CFB CFD CFH CFHR2 CFI CGNL1 CH25H CHI3L1 CHIT1 CHLSN CHN1 CHPF CHPF2 CHRD CHRNA1 CHRNA4 CHST1 CHST11 CHST3 CHST5 CHSY1 CHSY3 CIB1 CILP CILP2 CISH CKAP4 CLCN7 CLDN12 CLDN5 CLDN7 CLEC11A CLEC2B CLEC4A CLEC4D CLEC4E CLEC5A CLEC7A CLIC2 CLIC4 CLIC6 CLIP1 CLIP2 CLIP3 CLIP4 CLMN CLMP CLN8 CLSTN3 CMKLR1 CMKLR2 CMTM3 CMTM4 CNN1 CNN3 CNOT12 CNRIP1 CNTN3 CNTN4 COL10A1 COL11A1 COL12A1 COL13A1 COL14A1 COL15A1 COL16A1 COL18A1 COL1A1 COL1A2 COL22A1 COL27A1 COL3A1 COL4A1 COL4A2 COL5A1 COL5A2 COL5A3 COL6A1 COL6A2 COL6A3 COL6A6 COL7A1 COL8A1 COL8A2 COLGALT1 COMP COPZ2 COQ6 CORO1C CORO2A COX7A1 COXFA4L2 COXFA4L3 CP CPD CPE CPED1 CPM CPNE8 CPQ CPT1C CPXM2 CRABP1 CRABP2 CRACDL CRAT CREB3L1 CREBL2 CREG1 CRIM1 CRIP2 CRISPLD1 CRISPLD2 CRTAP CRY1 CRYAB CRYL1 CSF1 CSF1R CSF2RA CSF2RB CSF3 CSF3R CSGALNACT1 CSRP1 CSRP2 CST1 CST2 CST3 CST4 CSTA CSTB CTBP2 CTDSP1 CTDSPL CTHRC1 CTIF CTNNA1 CTNNBIP1 CTNND1 CTRC CTSA CTSB CTSD CTSF CTSH CTSK CTSL CTSO CTTN CTTNBP2NL CUEDC1 CXCL1 CXCL13 CXCL16 CXCL8 CXCR1 CYB561 CYB5A CYB5R3 CYBB CYBC1 CYBRD1 CYFIP1 CYP1B1 CYP26B1 CYP27A1 CYP27B1 CYP2A13 CYP2S1 CYP7B1 CYRIA CYSTM1 CYTH3 CYTL1 CYYR1 DAB2 DACT1 DACT3 DAPK1 DAPK2 DCANP1 DCBLD1 DCBLD2 DCHS1 DCN DCSTAMP DDR1 DDR2 DDX41 DENND2B DENND3 DENND5A DEPDC7 DEPP1 DGAT2 DHRS7B DICER1 DIO2 DIP2C DIPK2B DIXDC1 DKK2 DKK3 DLC1 DLG4 DLG5 DLGAP2 DMXL2 DNAAF9 DNAJB5 DNAJC1 DNAJC5B DNALI1 DNASE2 DNM1 DNM3 DOC2B DOCK1 DOCK4 DOCK5 DOK5 DPP4 DPP9 DPT DPYD DPYSL3 DRAM1 DSC2 DSE DSEL DSP DST DTX2 DUSP1 DUSP10 DUSP3 DUSP4 DUSP6 DYNC2H1 DYNLT1 DZIP1 ECM1 ECM2 ECSCR EDARADD EDDM3A EDIL3 EDNRA EEF1AKMT3 EEIG2 EFEMP1 EFEMP2 EFHD1 EFHD2 EFNA1 EFNB1 EFNB2 EFS EGFL6 EGFR EGLN3 EGR1 EGR2 EHD2 EHD4 ELOVL3 EMC7 EMID1 EMILIN1 EML1 EMP1 EMP2 EMP3 ENAH ENC1 ENG ENGASE ENOX1 ENPEP ENPP1 ENTPD7 EOGT EPAS1 EPB41L2 EPB41L3 EPHB3 EPOP EPOR EPS8 EPYC ERBB2 ERG ERRFI1 ESAM ESM1 ETHE1 ETS2 ETV7 EVA1A EVA1B EVC EXT1 F11R F2R F3 FADS1 FADS2 FAM110B FAM114A1 FAM13A FAM168A FAM171A1 FAM174B FAM20A FAM20C FAM43B FAM50A FAM50B FAM89B FAM8A1 FAP FARP1 FAS FAT1 FAT4 FBLIM1 FBLN1 FBLN2 FBN1 FBN2 FBP1 FBXL7 FBXO32 FBXO6 FBXW4 FCER1G FCGR1A FCGR2A FCGRT FCHO2 FERD3L FERMT2 FERMT3 FGD1 FGD5 FGF1 FGF11 FGF2 FGFR1 FGR FHL2 FHL3 FIBIN FILIP1 FILIP1L FJX1 FKBP10 FKBP1A FKBP9 FLII FLNA FLNB FLNC FLRT2 FLVCR2 FMNL2 FMO1 FMOD FN1 FNDC1 FNDC3B FNDC4 FNDC5 FNIP2 FOS FOSB FOSL2 FOXF1 FOXF2 FOXO3 FOXP4 FOXS1 FPR1 FPR2 FPR3 FRMD4B FRMD6 FSCN1 FST FSTL1 FSTL3 FTH1 FTL FUCA2 FURIN FUT4 FXYD1 FXYD6 FYB1 FZD1 FZD10 FZD2 FZD4 FZD7 FZD8 G0S2 G6PC3 G6PD GAA GABARAPL1 GABRE GADD45G GAGE1 GAL3ST4 GALC GALM GALNT11 GALNT18 GALNT5 GAS1 GAS2L1 GAS6 GAS7 GASK1B GBGT1 GBP1 GBP2 GBP4 GDPD5 GEM GFPT2 GGT5 GIPC1 GJA1 GJA5 GJB2 GJD3 GK GK3 GLA GLB1 GLI3 GLIPR2 GLIS2 GLIS3 GLMP GLRB GLT1D1 GLT8D2 GLUL GM2A GMPR GNA11 GNA14 GNA15 GNAI1 GNAQ GNB2 GNG10 GNG12 GNS GOLIM4 GOLM1 GP1BB GPAT4 GPC1 GPC4 GPC6 GPNMB GPR132 GPR137B GPR153 GPR157 GPR162 GPR176 GPR35 GPR4 GPR68 GPR84 GPSM1 GPX1 GPX3 GPX4 GPX8 GRB10 GREM1 GRIN2D GRINA GRN GSDMD GSDME GSN GSTA4 GSTM3 GSTO1 GSTT2 GTF2H3 GTF2IRD1 GUCY1A1 GUCY1B1 GUK1 GULP1 GXYLT2 H1-0 H6PD HAAO HAGH HAMP HAPLN3 HAS1 HAS2 HBEGF HCFC1R1 HDGFL3 HDLBP HEBP1 HECW2 HEG1 HEPH HES2 HES4 HEXB HEY1 HFE HHIPL1 HIC1 HIF1A HK3 HLA-A HLA-B HLA-F HLA-G HLX HMCN1 HNMT HNRNPLL HOMER3 HOPX HOXB2 HRH1 HS3ST1 HS3ST2 HS3ST3A1 HS3ST3B1 HSD11B1 HSD17B14 HSD3B7 HSPA12A HSPA12B HSPA1A HSPA2 HSPA6 HSPB1 HSPB2 HSPB7 HSPB8 HSPG2 HTR2A HTRA1 HTRA3 HTRA4 HYAL2 IBSP ICAM1 ID2 IDH1 IDH3G IDO1 IDUA IER2 IER3 IER5L IFI27 IFI30 IFI44 IFI6 IFITM1 IFITM2 IFITM3 IFNGR1 IFNGR2 IFTAP IGDCC4 IGF1R IGF2BP2 IGFBP2 IGFBP3 IGFBP4 IGFBP5 IGFBP6 IGFBP7 IGSF21 IKBKE IL11 IL13RA1 IL15RA IL17RA IL18 IL1B IL1R1 IL1RN IL22RA2 IL32 IL3RA IL4I1 IL6 IL7R INF2 INHBA INHBB INO80B INPP5A INSL3 INSR INTU IQCK IRAK2 IRAK3 IRF2BP2 IRF2BPL IRS2 IRX3 ISLR ITGA1 ITGA11 ITGA2 ITGA5 ITGAM ITGAV ITGAX ITGB1 ITGB2 ITGB5 ITGB8 ITGBL1 ITIH3 ITM2B ITPKC ITPRIPL2 JAG1 JAG2 JAK2 JAM2 JAM3 JCAD JHY JOSD2 JUN JUNB KANK2 KANK4 KCND3 KCNE3 KCNE4 KCNJ15 KCNJ8 KCNK1 KCNMA1 KCNMB1 KCNN2 KCNN4 KCNS3 KCNT2 KCTD11 KCTD12 KDELR3 KDM5B KDM7A KDR KIAA0513 KIAA0930 KIAA1217 KIAA1671 KIAA1755 KIF13A KIF1B KIF25 KIF26A KIF7 KIFAP3 KIFC3 KIR2DS1 KIRREL1 KITLG KLF11 KLF3 KLF4 KLF6 KLF7 KLF9 KLHDC7B KLHDC8B KREMEN1 KRTAP5-8 KSR1 KXD1 KYNU LACTB LAD1 LAIR1 LAMA2 LAMA4 LAMB1 LAMB2 LAMB3 LAMC1 LAMP1 LAMP2 LAMP3 LAP3 LAPTM4B LARP6 LATS2 LCP2 LDLR LDOC1 LEPR LEPROT LGALS1 LGALS12 LGALS3 LGALS3BP LGALS8 LGALS9 LGI2 LHFPL2 LHFPL6 LIF LILRB1 LILRB3 LILRB4 LIMA1 LIMK2 LIMS1 LIMS3 LIN37 LIN7A LIPG LMCD1 LMF2 LMNA LMO2 LMTK1 LOX LOXL1 LOXL2 LOXL3 LOXL4 LPAR1 LPAR4 LPCAT2 LRFN5 LRIG3 LRMDA LRP1 LRP11 LRP12 LRP3 LRPAP1 LRRC15 LRRC17 LRRC32 LRRC61 LRRN4CL LST1 LTA LTA4H LTBP1 LTBP2 LTBP3 LTBR LUM LURAP1L LUZP1 LXN LY6E LY96 LYPD1 LYPD3 LYZ LZTS1 MACF1 MACROH2A2 MAFB MAFF MAGED2 MAGI2 MAML2 MAN2B1 MAOA MAP1A MAP1B MAP3K6 MAP7D1 MAPK3 MARCHF2 MARCKS MARCO MARVELD1 MAST2 MATN3 MB21D2 MBOAT2 MCC MCHR1 MCTP1 MDFI MDK ME3 MED15 MEDAG MEGF6 MEIS1 MEIS3 MEP1A MERTK METRN METRNL MFAP2 MFAP3L MFAP5 MFGE8 MFSD12 MGAT1 MGAT4A MGP MGST2 MGST3 MICAL1 MICAL2 MICALL2 MID2 MIDN MIMS2 MINK1 MITF MLF1 MLLT6 MLPH MLXIP MMP1 MMP11 MMP13 MMP14 MMP19 MMP2 MMP25 MMP3 MMP7 MMP9 MN1 MOGAT2 MOXD1 MPDZ MPP1 MPRIP MPZL1 MRAS MRC2 MREG MRGPRF MSC MSN MSR1 MSRB2 MSRB3 MSX1 MSX2 MT1E MT1F MT1G MT1H MT1HL1 MT1M MT1X MT2A MTARC2 MTMR11 MUC1 MUC3A MUL1 MVB12B MVP MXRA5 MXRA7 MXRA8 MYADM MYCT1 MYEOV MYH9 MYL9 MYLK MYO10 MYO1B MYO1C MYO1F MYOF NACC2 NAP1L3 NAV1 NAV2 NBL1 NCEH1 NCF2 NCKAP1 NCOR2 NCR3 NCS1 NDN NDP NDRG1 NDST1 NECAP2 NECTIN2 NECTIN3 NEGR1 NEK6 NES NEU1 NEURL1B NEXN NFAM1 NFE2L3 NFIC NFIL3 NFIX NFKBIA NHS NIBAN2 NID1 NID2 NINJ1 NIPAL2 NKG7 NLGN4X NNMT NOD2 NOL4L NOTCH1 NOTCH2 NOTCH4 NOX4 NPAS2 NPC1 NPC2 NPL NPTX2 NQO1 NQO2 NR1H3 NRBP2 NRIP1 NRIP3 NRP1 NRP2 NT5E NTM NUAK1 NUCB1 NUMBL NUPR1 NXN OAF OAT OBSCN OBSL1 OGFRL1 OLFML1 OLFML2B OLFML3 OLR1 OMD OPTN OR1I1 ORM1 OSBPL1A OSBPL5 OSGIN1 OSM OSMR OSR2 P2RX7 P2RY6 P3H3 P3H4 P4HA1 P4HA2 P4HA3 P4HB PABPC4L PABPC5 PALLD PALM PAM PAMR1 PANX1 PAPLN PAPSS2 PARD3 PARD3B PARP12 PARP14 PARVA PASD1 PBX1 PCBP3 PCDH12 PCDH17 PCDH18 PCDH7 PCDHB16 PCDHB4 PCGF2 PCOLCE PCSK2 PCSK5 PCSK6 PDCD1 PDCD1LG2 PDE4D PDE4DIP PDE8B PDGFA PDGFB PDGFC PDGFRA PDGFRB PDGFRL PDLIM3 PDLIM4 PDLIM5 PDLIM7 PDPN PDXK PDZRN3 PECAM1 PEG3 PERP PFKFB3 PFKFB4 PFKL PGBD5 PGD PGF PHETA2 PHLDA1 PHLDA2 PHLDA3 PHLDB1 PI15 PIEZO1 PIK3R2 PILRA PIR PITX3 PIWIL4 PKD2 PKDCC PLA2G2D PLA2G4C PLA2G5 PLA2G7 PLAT PLAU PLAUR PLBD2 PLCB1 PLCB3 PLCL1 PLD2 PLD3 PLEC PLEKHA1 PLEKHA5 PLEKHG3 PLEKHM2 PLEKHO2 PLIN2 PLIN3 PLK2 PLN PLOD1 PLOD2 PLOD3 PLPP3 PLPP7 PLPPR2 PLPPR4 PLS3 PLSCR1 PLSCR3 PLSCR4 PLTP PLVAP PLXDC1 PLXDC2 PLXNA1 PLXNA2 PLXNB2 PLXNC1 PLXND1 PMEPA1 PMP22 PNRC1 PODN PODXL POGLUT2 POGLUT3 POMGNT2 PON2 POPDC1 POPDC3 POR PORCN POSTN PPEF1 PPFIA2 PPFIBP1 PPIC PPM1H PPP1R11 PPP1R13L PPP1R15A PPP1R1A PPP1R3B PPP2R3A PPT1 PRAF2 PRAM1 PRDM6 PRELID2 PRELP PRICKLE2 PRKACA PRKD1 PRKG1 PROCR PROS1 PRR16 PRRG1 PRRX1 PRRX2 PRSS23 PRXL2B PSAP PSD3 PSEN2 PTAFR PTCH2 PTGDS PTGES PTGFR PTGFRN PTGIR PTGIS PTGR1 PTGS1 PTGS2 PTK7 PTMS PTPA PTPN13 PTPN14 PTPN21 PTPRB PTPRD PTPRF PTPRK PTPRM PTTG1IP PXDC1 PXDN PXN PYGL QSOX1 R3HDM4 RAB11FIP5 RAB13 RAB20 RAB31 RAB32 RAB34 RABGGTA RAI14 RALGDS RAMP1 RAP2B RAPH1 RARB RARRES1 RARRES2 RASAL2 RASEF RASGEF1B RASGRP1 RASIP1 RASL11B RASL12 RASSF4 RASSF8 RBFOX2 RBM47 RBMS1 RBP1 RBPMS RBPMS2 RCAN1 RCAN2 RCE1 RCN1 RCN3 RDX RELB RELL1 RELT RENBP RETREG1 RFFL RFLNA RFLNB RFNG RFTN2 RFX2 RGMA RGS1 RGS12 RGS16 RGS2 RGS3 RHBDF1 RHBDL2 RHOB RHOBTB1 RHOBTB3 RHOC RHOD RHOG RILP RILPL1 RIN2 RIPOR1 RNASE2 RNASE4 RND3 RNF11 RNF122 RNF130 RNF144A RNF149 RNF19B RNF217 RNF24 RNH1 ROBO1 ROBO3 ROBO4 ROR1 ROR2 RPS6KA2 RRAD RRAGA RRAGD RRAS RRBP1 RSPO3 RTL6 RTL8A RTL8C RTN1 RTN2 RUNX1 RUNX1T1 RUNX2 RUSC2 RXFP3 RXRA S100A10 S100A11 S100A12 S100A13 S100A16 S100A3 S100A6 S100A8 S100A9 S100P S1PR3 SAMD14 SAMD4A SAMHD1 SAR1A SAT1 SATB1 SBF2 SBNO2 SCAMP4 SCARA3 SCARA5 SCARB1 SCARB2 SCARF1 SCD SCG5 SCIN SCN1B SCO2 SCPEP1 SDC1 SDC2 SDC4 SDCBP SDK1 SDS SDSL SEC14L2 SELE SELENBP1 SELENOM SELENON SELENOW SELPLG SEMA3A SEMA3C SEMA3F SEMA4C SEMA5A SEMA5B SEMA6B SEMA7A SEPTIN10 SEPTIN11 SEPTIN8 SERINC1 SERINC5 SERPINA1 SERPINA3 SERPINB1 SERPINB6 SERPINE1 SERPINF1 SERPINF2 SERPING1 SERPINH1 SESTD1 SETD5 SFRP2 SFRP4 SFXN3 SGCB SGCD SGIP1 SGK1 SGK3 SGMS2 SGSH SH2D2A SH3BP2 SH3BP4 SH3D19 SH3GL1 SH3PXD2A SH3PXD2B SH3RF1 SH3RF3 SHANK3 SHB SHC1 SHISA4 SHISAL1 SHTN1 SIAE SIGLEC10 SIGLEC15 SIGLEC9 SIL1 SIPA1L2 SIRPA SIRPB2 SIRT2 SIX2 SKI SLAMF1 SLAMF8 SLC11A1 SLC11A2 SLC12A7 SLC12A8 SLC16A3 SLC1A1 SLC1A3 SLC22A15 SLC22A17 SLC22A4 SLC24A3 SLC26A11 SLC27A1 SLC29A1 SLC29A3 SLC2A10 SLC2A3 SLC2A6 SLC2A9 SLC30A1 SLC31A1 SLC31A2 SLC35E4 SLC36A1 SLC37A2 SLC38A12 SLC38A6 SLC39A1 SLC39A11 SLC39A14 SLC39A8 SLC41A2 SLC43A2 SLC43A3 SLC44A3 SLC46A2 SLC4A2 SLC51A SLC66A2 SLC67A1 SLC6A6 SLC6A8 SLC7A11 SLC7A2 SLC7A7 SLC7A8 SLC8A1 SLC8B1 SLC9A1 SLCO2A1 SLCO3A1 SLFN11 SLFN5 SLIT2 SLITRK4 SLPI SMAD1 SMAD7 SMARCA1 SMARCA2 SMARCD3 SMCO4 SMIM3 SMOC2 SMOX SMPD1 SNAI2 SNCA SNED1 SNTB1 SNX21 SNX24 SNX3 SNX33 SNX7 SNX9 SOAT1 SOCS1 SOCS2 SOCS3 SOD2 SOD3 SORBS3 SORCS2 SOST SOWAHC SOX13 SOX15 SOX18 SOX4 SP6 SPACA9 SPARC SPARCL1 SPART SPATA18 SPATA6 SPATS2L SPESP1 SPI1 SPIRE1 SPNS1 SPOCD1 SPOCK1 SPON1 SPON2 SPP1 SPR SPRED1 SPRY1 SPRY4 SPSB1 SPTAN1 SQOR SRC SREBF1 SRGAP1 SRGN SRPX SRPX2 SRXN1 SSBP3 SSH1 SSPN ST18 ST3GAL1 ST3GAL4 ST3GAL6 ST6GALNAC2 ST6GALNAC5 STAB1 STAP2 STAR STARD10 STARD13 STARD8 STAT3 STC1 STC2 STEAP1 STEAP2 STEAP3 STING1 STMN3 STOM STON1 STRA6 STX10 STX11 STX3 STXBP5 SULF1 SULF2 SULT1C2 SUOX SUSD2 SUSD6 SV2A SVIL SYNC SYNDIG1 SYNGR3 SYNJ2 SYNPO SYNPO2 SYTL4 TACC1 TACC2 TACSTD2 TAGLN TALDO1 TANC1 TANC2 TAP1 TAX1BP3 TBC1D12 TBC1D16 TBC1D2 TBC1D2B TBC1D8B TBC1D9 TBX2 TBX21 TBX3 TBXAS1 TCAF1 TCEAL9 TCF7L2 TCIM TCIRG1 TCN2 TDO2 TDRP TEAD1 TEAD3 TEAD4 TENM4 TENT5A TES TFAP2C TFE3 TFEC TFPI TFPI2 TGFB1I1 TGFB2 TGFB3 TGFBI TGM2 THAP10 THBS1 THBS2 THBS3 THBS4 THEMIS2 THSD4 THY1 TIE1 TIMP1 TIMP2 TIMP3 TIPARP TJP1 TLCD2 TLE2 TLR2 TLR3 TLR4 TLR5 TM4SF1 TM6SF1 TMBIM1 TMEM119 TMEM120A TMEM132A TMEM140 TMEM144 TMEM150A TMEM150C TMEM158 TMEM161A TMEM163 TMEM165 TMEM169 TMEM176A TMEM176B TMEM200A TMEM200B TMEM204 TMEM220 TMEM45A TMEM47 TMEM51 TMEM52B TMEM54 TMEM74B TMEM94 TMEM98 TMOD1 TMTC1 TNC TNF TNFAIP2 TNFAIP3 TNFAIP6 TNFRSF11A TNFRSF12A TNFRSF14 TNFRSF1A TNFRSF4 TNFRSF8 TNFRSF9 TNFSF12 TNFSF13 TNFSF13B TNIP2 TNS1 TNS2 TNS3 TOM1 TP53I3 TPBG TPD52L1 TPM1 TPM4 TPPP3 TPSAB1 TPSB2 TPST1 TPST2 TREM1 TREM2 TRIL TRIM16 TRIM47 TRIM6 TRIM8 TRIP10 TRPA1 TRPC6 TRPM2 TRPS1 TRPV4 TSC22D1 TSHZ2 TSHZ3 TSKU TSPAN11 TSPAN14 TSPAN15 TSPAN17 TSPAN18 TSPAN2 TSPAN3 TSPAN33 TSPAN4 TSPAN6 TSPO TSPOAP1 TSPYL5 TTC23 TTC7B TTYH2 TTYH3 TUBA1A TUBB6 TUFT1 TULP4 TUSC1 TUSC3 TWIST1 TWIST2 TXN TXNRD3 TYMP TYROBP UBE2QL1 UBTD1 UBXN6 UGDH UNC119 UNC13B UNC5B UPP1 USP40 VAC14 VAMP3 VASH1 VASN VAT1 VCAN VCL VDR VEGFA VEGFC VGLL3 VIM VKORC1 VMO1 VMP1 VNN1 VPS37B VPS37C VPS9D1 VSIG10L VSIG4 VSIR VWA1 VWA5A WBP1L WDFY3 WDR13 WDR86 WFDC2 WIPF3 WIPI1 WLS WNT2 WNT8B WT1 WWTR1 XG XIRP1 XPNPEP2 YAP1 YES1 YPEL4 ZBTB46 ZBTB7A ZC3H12C ZCCHC14 ZCCHC24 ZDHHC14 ZDHHC24 ZEB2 ZFHX4 ZFPM2 ZFYVE16 ZFYVE28 ZGPAT ZMYND10 ZNF112 ZNF205 ZNF358 ZNF385A ZNF423 ZNF436 ZNF438 ZNF462 ZNF467 ZNF469 ZNF502 ZNF503 ZNF521 ZNF618 ZNF629 ZNF668 ZNF697 ZNF703 ZNF821 ZNFX1 ZNRF1 ZYX
